Source: Rummagene, which extracts columns of genes from supplementary tables. Genes are given as human symbols even where the study used another organism, and not in the table's order.

Genes (1121): ACSF3 SLC67A1 PUSL1 FBXL19 NELFB NSMF TMEM8B CHAD GUCY2D ABCD1 DCDC2B PGGHG VENTX DERL3 KIF21B EIF5A DBNDD2 SCARF2 NICOL1 GRAMD4 HIC2 GAL3ST4 HES6 GPC1 GRID2IP CHRNG CYP2D6 NHSL3 DHRS3 ESPNL HNRNPA0 CDC42BPG AHDC1 SMIM10L2A LIMK1 ATP13A1 CCDC28B TMEM201 AEBP1 PRF1 CTDSP1 NDUFA3 PALD1 H2AC20 GGA1 CD247 DNMT3L ZNF628 MIB2 NUTM2G KCNH2 EDF1 RELB CRTC2 DOK7 ANKRD13D TTLL12 SYNGAP1 NEURL1 GRHL2 MON1A RABL6 PIGQ ACAP3 SNAPC4 PPP1R35 SREBF1 HDAC7 RTKN ITPKB NUDT14 ZNF668 FBXL14 ARHGEF4 AP5Z1 TFAP4 RXFP4 ASL PLLP MDGA1 ADAMTSL2 RAB43 ENDOG PCSK1N MOGS TNFRSF18 MAP2K2 PIDD1 TRIM11 NAA80 PEMT HMGA1 IZUMO4 BBLN MAPK11 RPUSD1 CAND2 SIK1 TAS1R3 NINL MAD1L1 KCNQ1 NEIL1 CACFD1 EFNB1 HMG20B CABIN1 RAMP1 EPHA1 VILL CDHR2 SDF2L1 ATG2A TBC1D10A CAPN15 LGI4 EXOC3L1 ZNF282 PBXIP1 TONSL H1-10 ELFN2 EPHA2 MRPL23 EEIG1 EFNA1 KCNAB3 STX1B DLGAP3 NPM3 KLHL29 MPZ EGFL8 DDRGK1 NFKBIL1 IRS1 COL6A1 ZNF467 DNASE1L1 HELZ2 ZFYVE28 RBFOX3 NR4A2 DNPH1 DDIT4 TP73 SNX21 SLC2A4RG GATAD2A TMEM129 TFPT TMEM266 SPATA2L CHST12 HPS6 REEP4 MOSPD3 WBP1 PRR22 PLXNB1 ZNF48 AKT1S1 NME4 PACSIN1 MTLN ABHD16B GUCA1B CCDC57 NHP2 CEBPA INO80E CDHR5 PRR14 ADORA2A SORBS3 GPR25 SLC26A1 HPDL RAB3A RRP7A VPS37D RBFOX2 GGT1 ATAD3A SLC75A1 CARD9 SNX32 SEMA6C CCDC120 SURF6 TFEB DEXI GPA33 BIK SEMA4C SHISA8 RNF157 MRPS2 UCN MVD PTGDS GFOD2 MRPL38 TEX264 AZIN2 BAIAP3 MEF2D PRICKLE3 H4C8 SLC25A25 TRIM41 ELF3 NOC2L NTSR1 MEX3D SPOCK2 TLE1 ARFGAP1 WDR90 MST1 LMF2 EGR2 ASTL LYPLA2 LLGL1 GIT1 ZNF775 PTPRCAP RAB11FIP3 MICALL1 CCDC183 PDE9A SYTL1 DOC2A PFKL RASD1 RHOT2 UPK3B GPR153 PODN EHD1 TRAP1 ABCA3 KLHL17 PAXX CFAP410 PWWP2B TMEM102 SH3GLB2 LCAT MEPCE RNPEPL1 WDR81 PRRT1 MAMDC4 SELENOM ITM2C SERPINF1 PPP6R2 SUN2 FAM167B EGFL7 KLHL34 ELOB KCNIP2 OSBPL5 SORBS2 SLC5A10 FGD3 C1orf159 KAT2A ZNF710 TMEM250 BDH1 WDR24 BAX ZGPAT ATP6V0E2 EFHD2 TCAP ADGRB2 SBF1 HES4 RPL13 BCL7C CDC42EP1 UBALD2 CACNA2D2 MMP23B AGAP3 KIR2DL3 PODXL2 SAMD10 FRS3 PKN1 SLC16A11 DVL2 CORO1A FHIP2B ITPR3 ZMYND15 PFAS C4B NDUFA13 FBXW9 LDLRAP1 SNTA1 FAM156B LIMS2 COL18A1 DOK2 CARD11 RPS10 SLC43A2 TSPAN32 CBX4 NRXN2 CCDC88B TCEA3 NTN1 INPP5E ZNF777 GRK6 ST6GALNAC6 SERPINF2 RUSF1 WAS COMT ATXN7L2 CIAO3 CPTP ANKRD53 IGFBP4 TMUB1 PRKAR1B ABCA2 KCTD17 POLD2 MTA1 SGSM3 PGLYRP2 FAM53A WDR13 EXD3 ANKS3 UBALD1 CORO7-PAM16 NTNG2 DYNC2I2 C20orf204 UPK3A CCDC107 MZB1 H2AC21 LENG8 MIIP CLDN5 CDK10 SSNA1 SDK2 H2AC25 ZMIZ2 ST6GALNAC4 NLGN3 MZT2A NTHL1 CLEC18A C14orf39 KLHDC8B CCDC157 TPM2 MED15 ABCB8 DNMT3A ARMH1 KIR3DL1 BIN1 DGCR6 ADAMTS17 TRAF2 MLC1 LGALS9C ISG20 MNT NOG MMP11 STMN3 PRKRIP1 HDAC10 FAM78A PKN3 DRD4 SACK1G RELL2 RAB40C ZBTB17 SCT CASZ1 IRF7 SURF2 PEX14 PNMA5 EVA1B TFCP2L1 PLXNA1 ARSA ATOH8 EPHX1 SCNN1D SARDH ZBTB48 SLC4A2 ZC3H7B RPS9 LAT CRIP1 POLM DUSP2 CEBPD DHX34 MRPS26 GCHFR CAPN10 DBH SEMA7A TECPR1 TSSC4 PLD4 MEGF6 FURIN MID1IP1 NCKAP5L DCHS1 METRN KIR3DL2 CEP131 OGFR ZBTB22 HTR6 MAFK RAB24 MELTF LMNTD2 NELFA ITGA3 BRAT1 LCNL1 PTK6 EBF4 FBXO24 TSPAN4 COX7A1 HCFC1 MDK TOM1L2 CRELD1 CTAG2 TBL3 TRIM46 CITED4 YIF1A TAOK2 TIGD5 RHBDD3 SLC12A7 FBXL8 RTN4R BAD EIF3C CAMK2B PEX39 C21orf58 EIF4EBP3 PRPF31 SLC7A4 DENND6B SEPTIN1 TNFRSF4 TMEM9 PLEKHG2 ATP2A1 TUT1 TCF7 CHPF CCR7 FAM53B MAP4K2 HNRNPCL1 CENPX D2HGDH DLK2 ACD PCED1A PARD6A CA6 ZC3H12A DDR1 COL9A2 TSPO DRC4 RASSF7 ATP1A3 PRRT3 AKAP17A NR4A1 AAMP KLHDC7B PRRC2A AQP3 PNPLA2 WFS1 PCDH1 RARA LTB4R2 SCAND1 AKNA HSPB1 LSMEM2 SAMD11 B3GALT4 BCL3 SOX12 B3GNT7 TRPM5 ASCL2 AVPR2 GRIN3B ZNF358 PDLIM2 ESRRA ADAP1 CDH24 NECAB3 NUDT16L1 GPER1 BORCS6 FAAP20 KRABD3 POLR2L ZNF513 COL13A1 TPBG BMP8A WDR4 TCEA2 CIB2 ZBTB46 B3GALT6 APOE PHLDB3 AGAP4 INO80B ZMYND19 TTYH3 OBSCN CORO6 HOXB4 STPG4 EMILIN1 C3orf22 PICK1 NMUR1 DISP2 SRPK3 CACNG6 PTK7 TNNT3 SLC25A22 ENTPD6 ZDHHC12 IER5L HABP4 TK1 CLTB ATP8A2 TOR2A TSNAXIP1 IMPDH1 FASTK CGN MYH7B ROMO1 NCDN PANK4 MUC20 HAPLN3 PLK3 PPAN IL2RB PLEKHM2 PLEKHG5 MIF ZACN TNFRSF25 LTK FUOM RPL29 ZNF687 ZNF135 PGC IER3 SDF4 SH3RF3 ALDH1L1 ZNF362 MCRIP2 PGAP6 MRTFA LMNB2 AMDHD2 FAM234A ARVCF EDAR ZBTB12 FAM193B TNRC18 CROCC RGS14 GATA2 JMJD7-PLA2G4B RRBP1 ASIC3 COLQ TRMT2A ICOSLG RENBP PRR5 AGER SPON2 B4GALT7 NUBP2 COL11A2 GNB1L PRR7 AK1 MAPK8IP3 SH3TC1 DNAJC30 HRAS OSM DEF6 LGR6 RHOC MXRA8 DOT1L ATF6B PRR15 RANGAP1 KDF1 DGKD FLNA BLK PIM3 CHTF18 CXXC1 SLC1A7 DGKQ UCKL1 MYO7B BAHD1 CHCHD5 EMID1 NRSN2 SETD1A PAX5 GPSM1 CEBPB MRPL41 AKT2 SLX9 ANAPC2 SH2B2 ADORA1 SELENOO KCNG1 TNFSF12 ID3 CBX6 ALKBH4 MUC4 SPATA25 SYP RUFY4 SMPD3 ASPNAT FAM3A CHST2 MORN1 FGFR4 TSR3 FBXL16 VIPR2 CTDP1 BRF1 TNFRSF13C MPP2 KIF19 SLC12A9 TNFSF13 IFRD2 FAM43A KCNC4 CD99 IGFBP7 EEF1A2 SOX8 PPARD DECR2 ALS2CL MLST8 SRF FITM1 PYCR2 TRPM2 CTSD NOTCH1 TNXB MRPL28 PCBP4 C1orf35 GET4 TBX6 RNF220 PRXL2B HSD17B8 AURKAIP1 NNAT MGMT NPTXR NCOR2 TRAF7 TLNRD1 TMEM141 LRWD1 OBSL1 FOXK1 TTC24 TNNC1 CACHD1 ABI3 GIGYF1 GBP7 ARFRP1 LMTK1 COL26A1 IGSF8 EML3 PRRT2 ABTB1 TREX2 SFRP5 PAM16 ZBTB7B SLC28A2 FBLN2 TRAF4 OR52B6 SNRPN PPDPF DNAJB2 LRCH4 PTPN23 HS3ST1 KCNQ4 OXER1 MAPK8IP1 MXD3 PCOLCE SH3BP5 ANTKMT KRI1 MYBPH GRAP ARHGAP4 PPM1J NOXA1 TOM1 CCDC74A KMT5C TRABD ENG DPM3 ACVR2B EPHB4 SPNS1 PHOSPHO1 ZAP70 NLRP6 TRIM56 PLA2G6 ALOX15B KCTD13 TMEM115 PSD PCBP3 LRRC56 DOK4 FPGS F7 SLC66A2 SKIC2 BHLHA15 PML SHANK1 SRM MCF2L PRKCZ SLC49A3 INF2 NOS3 KCNK17 SPATA20 NOTCH4 SOCS1 ADGRF3 GPC2 NDUFS6 PAQR6 ESS2 PSMB10 PLCH2 ADAMTS13 TET3 LILRA4 PYGM CLIC3 SLC17A9 KCNC3 SMO FSCN1 STUB1 REEP6 PIP5KL1 MAPK15 BCAS4 FUT7 TESK1 MPG LAGE3 GJC2 CDH4 INTS1 PDGFRB CCDC78 CEL FAM174C SERHL2 ATP6V0C RALY FBXW5 MAP7D1 EFHB FBXL18 ZNF219 SNRPB GUK1 CLCN7 NDOR1 LMAN1L IFT140 PIK3IP1 PTPRN2 REPIN1 DVL1 PYCR3 ATAD3B MPRIP MBLAC1 SLC7A5 N4BP3 TXNDC5 CLDN15 RBM10 CELSR1 RRP9 SRRT SLC9A3 CPLANE2 H2BC26 SFI1 TRIP10 ADAM8 TNNI2 TSHZ2 KLC2 EHMT2 MFAP2 HDDC3 COMTD1 CMTM1 RAI1 TAS1R1 NLGN2 SPEG XKRX GHRL TEDC2 MMP24 ARID5A KIFC3 FAM171A2 CDK5R1 BEND5 NRN1L GAK CERS3 TAB1 TUBGCP6 CCDC154 ADISSP ERCC2 AGRN ST3GAL2 FLYWCH2 GNLY NRCAM OXT SYNGR1 PCSK4 CPA5 CHLSN MAFF PHF1 DPP7 SCAMP4 KCNAB2 DUSP8 XYLT2 GMEB2 POLR3H CD19 SERINC2 ZDHHC8 CACNA1I DIPK1B DTX2 SACK1H NUCB1 MRPL2 USP20 NPDC1 ADAT3 SPATC1L MIGA2 UNC5A VSTM4 CENPB HIRIP3 TRAPPC14 YDJC NTMT1 AMT STIMATE ZNF688 GSTM5 MEN1 FOXP4 TNK2 ENKD1 STOML1 ZNF335 RPS6KA4 PKD1 FABP6 IDUA LZTS3 DBN1 TFAP2E NAA10 LTB CACNA1C LAMC3 LCN12 CHST13 PDCD1 HS6ST1 KLHL25 PTGES2 SNPH PPP1R3F ADAMTSL4 CHRNB2 MXD4 ZDHHC19 THRA TRIM74 SLC22A17 CDKN2A S100B CNKSR1 SLC4A3 CAMTA2 C8G TNFRSF14 ZNF646 MEMO1 SZT2 PRAP1 GZMB PWP2 SPI1 SH3BP1 MAPK7 FBRS CBX7 CAV2 LDOC1 SCD5 UNKL ADRM1 CHCHD10 UFSP1 MRPS34 ZNF205 TNFRSF13B ARRDC1 TTC16 PPP1R9B PNPLA7 EPHB6 BAIAP2L2 HS3ST3A1 SULT1A2 LAMA5 JPH3 VASN MFGE8 SPOUT1 PLXNA3 ALG12 TPSD1 CLASRP LSP1 FBXL15 SIPA1L3 RNF44 RRP1 NEURL4 VARS1 DGCR6L STX1A PUS1 ATP13A2 MYL5 CHD5 EPN2 GRIN1 PLD3 AXIN1 GAL3ST1 TPRN SH2D2A RNF166 ELMO3 LZTS2 KLHDC4 CATSPERG TSC22D4 PLOD3 KATNB1 SLC25A6 COL6A2 NSUN5 TMEM175 ATXN2L GPR35 GSTM4 TELO2 ACAP1 ABCG1 SLC19A1 CCDC102A GGT7 ODAD1 FBXO44 BRICD5 FAM110A EMD JUN APBA2 TEDC1 MYBBP1A GATA6 CSTB C16orf86 ZDHHC1 LRFN2 P2RY11 NME3 TSPEAR TWF2 MEGF8 LRRC26 GRIN2C TOR4A PRCD VARS2 LENG1 CUEDC2 TTYH1 MAPK12 IL17RC FBXO2 CBX8 GSTM2 ZNF512B PHPT1 ZC3H18 THAP7 SYMPK CHRNE RASGRP2 HSPG2 SORCS3 ELK1 MAP2K7 C1QA JUP PIK3R2 SLX1A FLT4
Column: srep35228-s2.xls-genes_down-regulated_in_T2D-geneID
Caption: Supplementary Table S1

Genes (1130): PIK3R2 RAMP1 OSM N4BP3 RTKN CTAG2 ACSF3 DBNDD2 BRICD5 PANK4 GUCA1B MXRA8 CCDC28B LMF2 D2HGDH IDUA PHLDB3 SHANK1 VSTM4 PRKRIP1 TPM2 CIB2 NOS3 FAM3A ESS2 NRN1L VASN ASL SLC12A9 SSTR3 CUEDC2 GGT7 KCNC4 GATA6 HCFC1 MIIP EML3 DOK7 TTC24 FUOM B3GNT7 ZNF467 SH2D2A VENTX SAMD11 CHRNE SPATC1L CACNA1C TPRN SLC9A3 MYBPH ATOH8 FBLN2 IGFBP4 ZBTB12 BAX APBA2 VPS37D WDR81 DGKQ ELK1 NTN1 MEPCE CEL PGLYRP2 USP20 RAI1 FAM234A METRN ACVR2B TTYH1 CHST2 FASTK SLC7A4 GPC2 GJC2 FAM193B HES4 HS3ST1 ELFN2 RASL10B SMPD3 SREBF1 SNX21 NTMT1 KRABD3 KLHL17 CBX4 MTA1 PYCR2 MID1IP1 MBLAC1 MEN1 PDLIM2 GET4 WDR4 HRAS MIF DEF6 LMAN1L DVL2 PDCD1 CIAO3 CHTF18 GPR35 ST3GAL2 C8G KCNG1 HIC2 NOC2L TNFRSF4 PPP1R9B REEP6 MAFF LCAT PIGQ MDK MLLT6 NECAB3 MICALL1 FLT4 RELB SNRPN LYPLA2 NAA10 F7 YIF1A MZT2A ZNF335 ZMYND15 DDRGK1 DRC4 ASCL2 AURKAIP1 MYL5 IMPDH1 EBF4 HSD17B8 KLC2 H1-10 FBXL14 ZNF668 NDOR1 MOGS TFPT SDK2 MCF2L ALOX15B SCT TRAP1 DNASE1L1 RHBDD3 DISP2 RPS9 PPARD CORO6 RBFOX2 ESPNL CACNA2D2 NUCB1 ENKD1 GRK6 MEGF6 CD99 CCDC88B AXIN1 FBRS ST6GALNAC6 SLC35E2B TBC1D10A AGAP4 AKAP17A NMUR1 NOG GIGYF1 PLK3 ZNF777 MTLN ACAP1 ADRM1 FURIN CORO7 ADORA1 MAMDC4 HMG20B PAK6 SPATA25 MYBBP1A PNMA5 KCNH2 MEGF8 SLC1A7 SYNGAP1 NSUN5 GSTM2 NCOR2 TNNI2 OXER1 STUB1 TSR3 TSPEAR GAL3ST1 PTK6 ATP13A1 SPNS1 PCBP3 CHAD EGFL8 OBSL1 EDAR CROCC SHISA8 TNNC1 EDF1 ADGRB2 CSTB DRD4 SCNN1D PPAN FDX2 CARD11 PIP5KL1 EXOC3L1 H2BC17 ATP1A3 PLLP LILRA4 CABIN1 TWF2 KIFC3 SH3BP5 SPATA20 BORCS6 C21orf58 ID3 COMTD1 PRKAR1B KCTD13 NTHL1 JUN MGMT ARSA PGGHG LRRC56 EGR2 DBH GSTM5 KCNQ1 TRAPPC14 RUSF1 NDUFA13 ZNF513 SLC16A11 NSMF ASPNAT TNFRSF13B MYO7B YDJC GPC1 TRIM41 EGFL7 CLCN7 SLC67A1 STX1A AEBP1 SORBS3 NCKAP5L ADISSP BBLN SOX8 KLHDC8B JUP KCNK17 MIGA2 XKRX RAB43 CDHR5 NRXN2 ACD ANKRD13D PCED1A PRRC2A AGER MAPK15 CCR7 SDF2L1 PHF1 TTLL12 DVL1 DGCR6 H2BC26 EVA1B CHPF ZAP70 CACFD1 DHX34 EPHB4 COL11A2 OGFR TNFRSF18 EEF1A2 PAXX SERPINF1 RELL2 CBX8 NNAT SCAND1 ROMO1 CPLANE2 RTEL1 GPA33 UPK3B SGSM3 RUFY4 KDF1 POLD2 MELTF CLIC3 SORCS3 NR4A2 MEX3D H4C8 JPH3 LRCH4 LGI4 ANKRD53 GIT1 FOXK1 MPG IRF7 SH3GLB2 MUC20 UNC5A TNNT3 SETD1A KCNQ4 SYMPK MFAP2 C14orf39 NTNG2 ZBTB7B SACK1G ITPR3 ISG20 ITGA3 OXT WDR13 TIGD5 TAOK2 MAP2K2 SLC25A6 CLDN15 NFKBIL1 GUCY2D SLC43A2 ZBTB48 TNXB AVPR2 UBALD1 BRF1 TECPR1 DERL3 PRF1 NBL1 HMGA1 TEX264 RARA VILL SCAMP4 FUT7 DOK2 PODN DLK2 NUTM2G C16orf86 MAFK PRR7 CAND2 PDGFRB FBXL8 CAPN10 RNF157 EMID1 CHRNB2 CERS3 BHLHA15 FSCN1 CACHD1 TRIM74 POLM RBFOX3 H2AC21 MORN1 REPIN1 TESK1 TOM1L2 PHOSPHO1 LGALS9C FAM43A KCNAB2 KMT5C THRA CTDP1 TNFRSF13C LRRC26 FAM78A TTYH3 SAMD10 CCDC107 INO80B NLGN3 TP73 ZNF628 SCD5 LGR6 RXFP4 WBP1 DPP7 NME4 DUSP2 FAM53B EFHD2 NUBP2 RPS10 SH3TC1 MEMO1 AAMP ZBTB22 ABI3 PTPRCAP TOR4A RRBP1 VARS2 ZNF282 FAAP20 CCDC102A PRCD SLC25A25 ADAT3 CDK10 LLGL1 TTC16 NCDN HFE NUDT16L1 NPDC1 ADAMTS13 DLGAP3 ZNF512B LTB4R2 SH3RF3 UCN TRPM5 LDLRAP1 CD19 PLD3 KIF19 RASGRP2 CHCHD5 AGRN C1orf35 TSNAXIP1 SEMA6C NLRP6 OSBPL5 ZNF687 TNFSF12 ABHD16B ARHGAP4 SRRT KAT2A ADAMTS17 TELO2 TCF7 TBL3 PNPLA7 ADAMTSL4 ZNF688 IL2RB SPATA2L ICOSLG ODAD1 ABCG1 KLHL25 CATSPERG TREX2 TRIM11 SLC26A1 PFKL CEBPA S100B TRIM56 LCNL1 ATP2A1 PPM1J DOT1L TSHZ2 CDKN2A GPR25 HPS6 SIPA1L3 FBXW9 AKNA PUS1 CPA5 SRPK3 DCDC2B DOK4 RANGAP1 CHST13 GNLY TET3 PLEKHM2 ELMO3 PRXL2B LENG1 C1QA RHOT2 TEDC1 ARFRP1 DTX2 CCDC120 TAS1R3 PKD1 TRAF7 IRS1 UNKL CCDC74A TNFSF13 SLC19A1 PML FAM174C SYTL1 GGA1 TAB1 FHIP2B PRPF31 LAT TSC22D4 EPHA2 MRTFA NDUFS6 FBXO2 ABCA3 BCAS4 SFI1 CCDC57 CHRNG ZBTB17 SPEG AGAP3 ADORA2A POU5F1B PDE9A GPR153 SFRP5 TPSD1 SEMA4C IER5L DBN1 PRR15 DNAJB2 TEN1 TFEB HDAC7 PNPLA2 CEBPD NRSN2 CAPN15 PPDPF DECR2 RRP9 ZMYND19 HAPLN3 COLQ EFHB MPP2 OBSCN EFNA1 TRIM46 BRAT1 GBP7 RPL29 FRS3 KLHL34 PRICKLE3 ARVCF TMUB1 PCBP4 CEBPB SNX32 AMDHD2 RAB40C MMP11 ASIC3 NPTXR ATP6V0E2 THAP7 MCRIP2 AK1 EIF4EBP3 ACAP3 PACSIN1 TMEM115 DHRS3 TONSL ANTKMT ENG AKT2 SLC12A7 ANKS3 KCNIP2 FBXO44 REEP4 LAMC3 RENBP PAM16 IFRD2 SPI1 NPEPL1 TMEM175 HSPB1 PALD1 PGAP6 BCL7C KIF21B PODXL2 TPBG EPN2 IGLL5 DENND6B DDR1 MRPL41 CAMK2B FAM171A2 GNB1L SACK1H HDDC3 MAPK11 NUDT14 PCSK1N FAM167B TMEM102 BIK KLHDC4 GRIN1 PCSK4 TOR2A MED15 RBM10 RNF166 DUSP8 LRWD1 MAP7D1 MAPK8IP3 SLC49A3 TRAF4 SH3BP1 INTS1 GSTM4 PYGM TCEA2 CLTB CNKSR1 C4B RNF44 CRELD1 BAHD1 PTGDS SLC25A22 ANAPC2 SIK1 ABCD1 HIRIP3 CHST12 SRM EIF5A PGC SNRPB CYP2D6 CRIP1 SLC4A2 PRR33 GRID2IP SLC22A17 MRPL28 SRF SYP PCOLCE TOM1 SNAPC4 MAPK8IP1 APOE RPL13 DNPH1 PTK7 FAM53A SERPINF2 GATA2 PWP2 CBX6 ZFYVE28 NDUFA3 EPOP TSPO SUN2 FBXL16 NELFB DOC2A INF2 LDOC1 PRR14 GHRL PEX14 AQP3 OR52B6 ATXN7L2 NTSR1 SLC2A4RG ZNF646 ZC3H7B EPHB6 GPER1 TEDC2 VARS1 GMEB2 UCKL1 WDR90 TMEM9 MRPS2 PHPT1 PICK1 ATAD3B PRRT3 CBX7 ATP6V0C CASZ1 NINL TFAP2E CDHR2 PSD NICOL1 EMD PAX5 H2AC20 CDC42BPG DDIT4 VIPR2 PIDD1 TK1 WDR24 ZDHHC12 COL6A1 NOTCH1 ZNF205 MPRIP GAK KIR3DL1 GATAD2A COL6A2 SSNA1 ZDHHC8 MAPK7 PEMT RASD1 SLC17A9 CLASRP TLE1 ITM2C SDF4 PPP6R2 MRPS34 ZMIZ2 KLHDC7B CHD5 B4GALT7 FGD3 IGFBP7 POLR3H TMEM201 MAD1L1 FPGS HOXB4 SLC75A1 SLX1A CHCHD10 ZC3H18 PKN1 FITM1 MPZ MYH7B LSP1 MOSPD3 PYCR3 WFS1 NME3 ADAP1 SERINC2 TBX6 FAM156B CA6 DGCR6L CENPB PTPN23 AP5Z1 MXD4 RHOC CARD9 HS6ST1 C1orf159 TAS1R1 AKT1S1 EMILIN1 MXD3 ZACN CAV2 RAB3A PSMB10 HS3ST3A1 ADAM8 IER3 LZTS2 B3GALT6 ESRRA GRIN3B AMT BLK SPON2 BEND5 COL9A2 INPP5E SNTA1 GGT1 LAGE3 C3orf22 CRTC2 TNRC18 PPP1R3F FGFR4 IGSF8 DYNC2I2 ELF3 SBF1 SLC7A5 GRHL2 IL17RC PIK3IP1 NLGN2 FOXP4 HDAC10 PRR5 ERCC2 CPTP DIPK1B PTPRN2 PARD6A PLXNA3 TCAP DGKD ADRA2B RPS6KA4 UPK3A MNT PLXNB1 ST6GALNAC4 ALDH1L1 TSPAN4 LENG8 C20orf204 HES6 POLR2L TFCP2L1 ZNF362 BAIAP2L2 KIR2DL3 RNPEPL1 SULT1A2 SLC5A10 MMP23B NRCAM CACNG6 PLEKHG5 EIF3C CAMTA2 MDGA1 TFAP4 ASTL RPUSD1 ATF6B KATNB1 ZDHHC1 MVD EHD1 ADAMTSL2 CD247 KCTD17 TLNRD1 ALKBH4 PRRT2 ZNF48 ENTPD6 FABP6 SZT2 HNRNPA0 LTK CCDC154 FBXW5 HPDL SH2B2 PWWP2B CCDC157 NPM3 DNMT3L HSPG2 CITED4 CLDN5 NOTCH4 MLC1 XYLT2 SARDH COL26A1 MMP24 PLEKHG2 LENG9 FAM110A KCNAB3 PLOD3 CMTM1 STX1B ATP13A2 JMJD7-PLA2G4B STMN3 ITPKB BMP8A PIM3 ABTB1 SLX9 PAQR6 ATG2A ZNF710 HNRNPCL1 ZGPAT LCN12 LMNB2 BIN1 SPOUT1 ATAD3A SCARF2 PBXIP1 SLC4A3 HABP4 PRKCZ CXXC1 SURF6 ARMH1 KIR3DL2 KCNC3 CDK5R1 TRAF2 TUT1 PRRT1 MRPL23 MUC4 EXD3 COL13A1 TUBGCP6 TNFRSF14 RASSF7 PRR22 GAL3ST4 GFOD2 TMEM141 B3GALT4 RRP1 EEIG1 WAS PLD4 KRI1 FBXL18 ALG12 SOCS1 COX7A1 IFT140 MST1 GRAMD4 CACNA1I CYP2D7 CFAP410 ABCA2 LIMK1 ZNF219 TCEA3 GPSM1 FLNA TMEM250 NOL12 BAIAP3 STOML1 TRABD TRIP10 ZNF135 SORBS2 CTDSP1 FBXL15 LSMEM2 GUK1 NR4A1 UBALD2 MON1A CELSR1 STIMATE LRFN2 STPG4 FLYWCH2 GCHFR ZNF358 LMTK1 ZDHHC19 TXNDC5 CLEC18A BDH1 MFGE8 MRPL2 DNAJC30 UFSP1 NELFA TMEM129 ALS2CL NEIL1 CHLSN GZMB TNK2 BCL3 EPHA1 ARHGEF4 TRPM2 ABCB8 MIB2 PCDH1 SPOCK2 PEX39 COMT DPM3 TMEM266 PLXNA1 SOX12 PFAS ARRDC1 AHDC1 ADGRF3 COL18A1 PTGES2 RGS14 ATXN2L RAB11FIP3 RTN4R SEMA7A CDH24 CDH4 CORO1A FBXL19 CTSD SERHL2 DEXI SLC28A2 PRAP1 TMEM8B TSSC4 CDC42EP1 TSPAN32 KLHL29 PLCH2 NOXA1 SURF2 EFNB1 MAP2K7 ATP8A2 FBXO24 EPHX1 SYNGR1 MEF2D CGN RRP7A MAPK12 PPP1R35 MLST8 RNF220 MRPL38 ARFGAP1 IZUMO4 TRMT2A DCHS1 HTR6 ARID5A GRAP EHMT2 H2AC25 ENDOG PKN3 SKIC2 INO80E ELOB PLA2G6 GRIN2C NEURL1 TNFRSF25 CALR3 CCDC78 ZC3H12A MRPS26 NHSL3 SNPH LMNTD2 CCDC183 ZBTB46 RABL6 SLC66A2 MAP4K2 SMO NEURL4 LAMA5 LTB LIMS2 RALY P2RY11 ZNF775 PUSL1 RAB24 NHP2 DNMT3A
Column: srep35228-s2.xls-genes_down-regulated_in_T2D-Gene_name
Caption: Supplementary Table S1

Genes (130): CTSE NECTIN3 ORM1 HSPB3 TLCD4 STRADB CTNNAL1 RAB3C MOB4 RASD2 COL17A1 GYPB FAM171B ANXA1 PPP1R9A TLR5 PON2 GYPA PTPN13 CMBL PROS1 SLC22A16 TLR6 HBM F13A1 TSPAN2 SEMA3C PLPPR4 ST3GAL6 PPP2R3C NCKAP1 DSC2 GLYATL3 SLC5A4 MBOAT2 SPTA1 VNN2 MAOB PRUNE2 EGF CPA3 CCL8 DHRS9 SELP PCOLCE2 DDX43 GNG11 PLA2G4A STARD4 INHBA GUCY1A1 UGGT2 HBG1 FPGT OTOGL MMP1 CTSG DMXL2 PRKAR2B SLCO2A1 SERPINB10 MMRN1 PLD1 CAMP CD58 FBXL5 ARG1 LEPR CERKL SUCNR1 RNASE2 HACD4 FSTL1 TLR2 GALNT5 GUCY1B1 SLC26A8 BPGM STEAP4 SYTL5 GPR183 EPB42 ITGA1 MYO16 CFH DYNLT5 TRIM36 PDK4 MLF1 HTRA3 RGS1 XK VEPH1 TLR7 PLOD2 SERPINI2 HIGD1A BEND2 TLR1 ARRDC4 CEACAM1 LRRK2 SLITRK4 S100P GPAT3 FGF13 PPBP LPCAT2 ERG CALCRL ZFP57 FAS S100A12 BMX TMEM45A TLR8 LILRB5 C1QL3 RNASE3 CYBRD1 TBC1D8B LCN8 LTF SLPI IQGAP3 ECT2 RAP1B MSR1 LTBP1 ZNF365
Column: srep35228-s2.xls-genes_up-regulated_in_T2D-geneID
Caption: Supplementary Table S1

Genes (128): CERKL HBM GALNT5 FGF13 VNN2 STARD4 EPB42 GUCY1A1 LTF ZFP57 TLCD4 FPGT SYTL5 STRADB MAOB SLC26A8 SUCNR1 ORM1 TSPAN2 SLITRK4 TLR5 MMRN1 PLA2G4A PPBP TRIM36 HSPB3 SLCO2A1 CYBRD1 XK ANXA1 DDX43 SLPI RAP1B LRRK2 BPGM PCOLCE2 RAB3C PLD1 FAM171B MSR1 CEACAM1 CFH TLR7 MMP1 MYO16 ARG1 RGS1 ECT2 MOB4 ERG BMX MBOAT2 GLYATL3 SLC5A4 GUCY1B1 PON2 LTBP1 CTSG SERPINI2 ITGA1 CCL8 ZNF365 SLC22A16 CMBL NCKAP1 LPCAT2 FSTL1 PLOD2 GPR183 F13A1 FBXL5 SEMA3C DMXL2 RNASE2 GYPB PRKAR2B PROS1 RASD2 TLR6 DSC2 TMEM45A S100P CALCRL ARRDC4 LCN8 MLF1 TLR2 FAS COL17A1 HBG1 OTOGL UGGT2 CTSE PPP1R9A LILRB5 HTRA3 TLR8 ST3GAL6 TBC1D8B SPTA1 BEND2 GYPA VEPH1 STEAP4 INHBA CD58 SELP DYNLT5 PRUNE2 PTPN13 HIGD1A CAMP RNASE3 PPP2R3C CPA3 LEPR CTNNAL1 HACD4 TLR1 GNG11 IQGAP3 PDK4 SERPINB10 NECTIN3 C1QL3 DHRS9 EGF S100A12
Column: srep35228-s2.xls-genes_up-regulated_in_T2D-Gene_name
Caption: Supplementary Table S1

Genes (417): FAM78A PKN1 IGSF8 LYPLA2 PAXX DVL2 MOSPD3 SNAPC4 SREBF1 PIGQ ZMIZ2 COL18A1 PNPLA2 FBXW5 MAP2K2 PLXNB1 TMEM102 TSSC4 TCF7 DTX2 TNK2 PLCH2 HNRNPA0 HSPG2 EXD3 REEP4 H2BC26 TSPO PHPT1 CCDC88B COLQ PEX14 BAX STUB1 FAAP20 MOGS PLK3 DPP7 NEURL4 COL6A1 ENDOG RPS9 PBXIP1 AKT2 ZC3H18 ZFYVE28 ADORA1 TBL3 SNRPN AXIN1 SOCS1 DBN1 MIB2 CARD11 HMG20B IMPDH1 MED15 ARID5A RELB RAB40C SLC25A6 ECT2 MRPL23 FBXL18 MXD4 MAFK SLC25A25 ELOB MFGE8 GRAP OSBPL5 KCNQ1 GAK PRKAR2B ZC3H12A ZGPAT TSC22D4 ESRRA RUSF1 RTKN EIF5A TNFSF13 D2HGDH ADAMTSL4 DCHS1 CASZ1 CBX6 RAP1B SYMPK TAOK2 FLYWCH2 MICALL1 TMEM115 PYCR2 SORBS3 TFAP4 MAP4K2 NUBP2 TLR2 EPHB4 CCDC102A CABIN1 ISG20 MMP23B NCDN PPARD GRIN1 ITPR3 ADORA2A PDLIM2 CBX7 CD19 PANK4 IRF7 EPN2 DOK2 SLC4A2 FASTK LRRK2 TRPM2 INO80E SETD1A RHOT2 C1orf35 AGAP3 MON1A IER5L MAP2K7 EPHA2 AURKAIP1 MYBBP1A SH3BP5 PDGFRB FAM193B USP20 ALS2CL TCEA2 TRIM56 SPOUT1 ITPKB MRTFA ADRM1 RALY FGD3 RARA GGA1 IDUA FOXP4 CLTB TIGD5 ATXN2L SCT SFI1 HDDC3 APBA2 KLC2 CRELD1 PFAS FBRS SKIC2 TRAPPC14 MAP7D1 ZBTB7B IL2RB HMGA1 ABI3 TRABD AHDC1 OSM DOT1L CD247 PPP1R9B SYTL1 CROCC GNB1L CSTB SLC2A4RG CAMTA2 SEMA4C CHTF18 OBSL1 ATG2A OBSCN SDF2L1 ENTPD6 EIF3C HRAS MEMO1 MAPK12 SLC67A1 PML MPG MPP2 CTSD S100B RPS10 NHP2 NDUFS6 RAB43 GUK1 RNF44 MRPS2 MNT CLCN7 CORO7 DGKD TFEB ATAD3A KCTD13 KAT2A EGF PIK3R2 DHX34 PSMB10 ATAD3B CFH ZBTB17 NME4 NUCB1 NME3 TNRC18 FBXL8 SBF1 GIGYF1 PYGM TRMT2A GRK6 TUBGCP6 MRPS34 ZNF646 TNFRSF14 EFHD2 HS6ST1 DDIT4 ARMH1 ARFRP1 MAOB FGFR4 SLC12A9 ZNF512B WAS ATP13A2 RNPEPL1 CTDSP1 CENPB RHOC NCOR2 FPGS TEX264 KRI1 INO80B EHD1 FURIN HSPB1 TRAF4 BCL3 ZC3H7B FBXO44 KCNAB2 ZAP70 SUN2 IRS1 MMP11 RPL13 DEF6 OGFR CHST12 ELK1 ABCB8 MEN1 DGKQ FRS3 GIT1 CDC42BPG SH3GLB2 PUSL1 WFS1 HDAC7 ZDHHC8 ESS2 SCAND1 SRM RELL2 BRF1 MAD1L1 SSTR3 MMP1 SDF4 TRAF2 KIF21B LRCH4 MEF2D EFNA1 SH2B2 SDK2 NUDT16L1 ANXA1 LCN12 TELO2 LMNB2 JUN BAHD1 TBC1D10A DUSP2 KMT5C NTNG2 ARRDC1 RPS6KA4 FBXL15 DVL1 AKNA AMDHD2 PKD1 SRF PFKL NOTCH1 SLC7A5 TRIM11 H1-10 ATP2A1 SLC12A7 MVD CACNA1I AAMP EML3 SNRPB TAB1 CACNA2D2 ZDHHC12 PIK3IP1 FBLN2 MAPK7 OXER1 GPSM1 NDOR1 SLC75A1 PRR5 INPP5E PLXNA1 SGSM3 RRBP1 EGR2 CDC42EP1 NOL12 MEPCE TOM1 TNNC1 CORO1A PACSIN1 THRA WDR81 PRKCZ PTGES2 PPP6R2 RNF166 FLNA SPI1 FAS LMF2 PPBP TPM2 LAT PTPN23 RASGRP2 CARD9 BCL7C KATNB1 CDKN2A RPL29 CHPF B4GALT7 POLR2L RGS14 RTN4R ACAP1 TRIM41 ARFGAP1 NMUR1 CRTC2 DDRGK1 PUS1 SCNN1D SLC16A11 NRCAM POLM VARS1 RAI1 SH3BP1 MPRIP CEBPA CTDP1 PLA2G6 TTYH3 SSNA1 NOC2L DRD4 MLST8 TLR8 SH3TC1 TP73 ABCA2 DHRS3 TOR2A PPDPF MLLT6 CXXC1 SRRT EDF1 SLC25A22 PYCR3 ZNF358 ZNF687 DNMT3A RANGAP1 CEBPB VARS2 TMUB1
Column: srep35228-s3.xls-T2D_Interactome_signatures-T2D_interactome_signatures_and_differential_gene_expression_in_our_discovery_cohort
Caption: Supplementary Table S2

Genes (17): KCNK16 PRC1 CDKN2B SLC30A8 RREB1 KLHL42 TLE4 TMEM154 PLEKHA1 WFS1 AP3S2 GRB14 CDC123 MPHOSPH9 JAZF1 TP53INP1 CDKAL1
Column: srep35228-s6.xls-DIAGRAM-GWAS_sherlock-gene
Caption: Supplementary Table S5

Genes (26): DVL2 CBX6 HDDC3 ZNF358 CASZ1 MMP1 AHDC1 OGFR MON1A SBF1 SYMPK WFS1 CABIN1 KATNB1 IGSF8 TUBGCP6 TOM1 SLC67A1 PRKAR2B REEP4 TCEA2 STUB1 TNFRSF14 MIB2 ZC3H18 H1-10
Column: srep35228-s6.xls-T2Di_signatures_Sherlock-Explanation_of_Sherlock_Result
Caption: Supplementary Table S5

Genes (24): CD19 LCN12 RGS14 CHPF FOXP4 CENPB DUSP2 FBLN2 DPP7 PUSL1 FPGS IER5L HDDC3 ZNF687 CLCN7 ZBTB7B CRELD1 PRKAR2B MAP4K2 SKIC2 TLR2 MAP2K7 TTYH3 PUS1
Column: srep35228-s6.xls-T2Di_signatures_Sherlock-Unnamed_9
Caption: Supplementary Table S5

Genes (18): RGS14 CLCN7 TRIM56 CACNA2D2 TBL3 PPARD MVD MAP4K2 PIK3IP1 CHPF TEX264 MPG HNRNPA0 CRELD1 MOGS NDUFS6 RAB40C WDR81
Column: srep35228-s6.xls-T2Di_signatures_Sherlock-Unnamed_18
Caption: Supplementary Table S5

Genes (17): SSTR3 HSPB1 GAK MAPK7 MON1A MPG DOT1L ZNF358 BRF1 CARD11 MYBBP1A EGR2 CENPB ATXN2L TSPO RRBP1 FBXO44
Column: srep35228-s6.xls-T2Di_signatures_Sherlock-Unnamed_27
Caption: Supplementary Table S5

Genes (21): ATP13A2 SREBF1 SETD1A CRELD1 ISG20 TUBGCP6 FBXL18 FGFR4 TTYH3 CD19 HSPG2 DVL2 PANK4 PRR5 HSPB1 ELOB USP20 RGS14 CASZ1 TELO2 LAT
Column: srep35228-s6.xls-T2Di_signatures_Sherlock-Unnamed_36
Caption: Supplementary Table S5

Genes (10): THRA ADORA2A ADORA1 TNNC1 PPARD DRD4 IL2RB RARA TSPO PIK3R2
Column: srep35228-s4.xls-T2Di_repressed_Agonist-T2Di_signatures_-_repressed_in_T2D
Caption: Supplementary Table S3

Paper: PMC5067504
